Source: Rummagene, which extracts columns of genes from supplementary tables. Genes are given as human symbols even where the study used another organism, and not in the table's order.

Genes (63): AP3B1, AP3D1, AP3M1, AP3S1, ARF1, ARF6, ARRDC1, ATG12, ATG3, ATG5, ATG7, CD63, CHMP1A, CHMP1B, CHMP2A, CHMP2B, CHMP3, CHMP4A, CHMP4B, CHMP4C, CHMP5, CHMP6, CHMP7, F2R, HGS, HSPA8, MAP1LC3B, MVB12A, MVB12B, PDCD6IP, PKM, PLD2, PTPN23, RAB27A, RAB27B, RAB2B, RAB31, RAB5A, RAB9A, RALA, RALB, RHOA, SMPD1, SMPD2, SNAP23, SNF8, SRC, STAM, STAM2, TSG101, UBAP1, VAMP7, VPS25, VPS28, VPS36, VPS37A, VPS37B, VPS37C, VPS37D, VPS4A, VPS4B, VTA1, YKT6
Column: Table1.docx-0-EV_BIOGENESIS_Teng_et_al_2020_geneset
Caption: Click here for additional data file

Paper: PMC8970602
